Paper: PMC9305182
Source: Rummagene, which extracts columns of genes from supplementary tables. Genes are given as human symbols even where the study used another organism, and not in the table's order.

Column: PD-42-845-s001.docx-0-Gene
Caption: detection of pathogenic or likely pathogenic variants in 37.8% of fetuses examined (189/500) (Table **S1**)  TABLE S1  Click here for additional data file
Genes (124): ABCA12, ACTA1, ACTB, ACTG2, ACVRL1, AR, ARCN1, ARID1A, ASPM, ATP7A, BBS1, BBS10, BRAF, CANT1, CCNQ, CEP290, CEP55, CHD7, COL11A1, COL1A1, COL1A2, COL2A1, CPAP, CPT2, CSNK2A1, CTCF, CTDP1, DCC, DDX3X, DHCR7, DKC1, DNAH11, DNM1L, DYNC2H1, ECEL1, EP300, EPHB4, ETFA, FANCA, FANCC, FGD1, FGFR2, FGFR3, FKRP, FOXC2, FZD2, GATA5, GBA1, GDF1, GJA1, GLI2, GPC3, HNRNPK, HRAS, HSPG2, INVS, IQCE, JAG1, KANSL1, KMT2C, KMT2D, KRAS, LIFR, LZTR1, MID1, MTOR, NIPBL, NUP93, PHF6, PHGDH, PIEZO1, PIEZO2, PIGN, PIGS, PKD1, PKHD1, PLD1, POGZ, POMGNT1, PPP2R1A, PRDM15, PTCH1, PTEN, PTPN11, PUF60, RASA1, RAX, RBM10, RBM8A, RIT1, RPL10, RPS19, RTTN, SAMD9, SCN8A, SEC23B, SETD2, SHH, SHOX, SLC12A1, SLC26A1, SLC26A2, SMAD3, SMAD4, SMC1A, SOS1, SOX2, SOX9, SPINK5, STAG2, TBX5, TFAP2A, TMEM231, TMEM67, TRIO, TSC1, TTN, TUBA1A, TUBB2B, USP7, WARS2, WDR35, WDR81, ZIC3

Column: PD-42-845-s003.docx-0-Gene
Caption: they were evaluated and approved by the interdisciplinary in‐house ethics committee (Figure 2, Table **S2**)  TABLE S2  Click here for additional data file
Genes (13): CACNA1S, CFTR, CHEK2, DSC2, G6PD, GCK, GJB2, KCNH1, LDLR, MT-ATP6, SCN2A, SDHA, SLC6A1
